Paper: PMC10659931
Source: Rummagene, which extracts columns of genes from supplementary tables. Genes are given as human symbols even where the study used another organism, and not in the table's order.

Column: mmc4.xlsx-Sheet1-gene_name
Caption: 1, adj. p value < 0.05 in enlarged cells relative to both size-constrained conditions (**Table S3**)  Table S3. Increasing proteins in TMT proteomics, related to Figure 3
Genes (51): CDKN1A, UBE2C, CHRDL1, SEMA7A, RRM1, HAUS8, NES, CDK2, TRIP13, PLIN2, LIG1, ISG15, TOP2A, TACC3, ACTBL2, CEMIP2, MCM3, MYPN, CDK1, ANLN, SCD5, CHML, PAPSS2, CAVIN2, NCAPD2, MCM6, CEP55, CKAP2, KNTC1, SH2D4A, DAB2, NCAPG, CDK3, ARHGDIB, PRPS1, ANGPTL4, MKI67, BNIP3, MCM2, APOBEC3C, MCM5, MCM4, TK1, PLAU, CAND2, MAD2L1, RACGAP1, GLTP, APOBEC3F, RRM2, APOBEC3D

Column: mmc3.xlsx-Sheet1-gene_name
Caption: −1, adj. p value < 0.05 in enlarged cells relative to both size-constrained conditions (**Table S2**)  Table S2. Decreasing proteins in TMT proteomics, related to Figure 3
Genes (40): H1-4, WTAP, H2BC26, H2AC1, H2AC6, CMTM3, H2AC25, H1-5, DYNC2I1, MMP2, H2AJ, IDS, MAZ, LIMD2, GPNMB, LXN, HDGFL3, PDLIM3, H2AX, ABCC3, PIBF1, PATZ1, H1-10, PPL, SPEN, H2AC7, H2AC12, PHIP, H2AC21, H2BC13, SUN2, NBEA, H2AC14, H2BC1, H2AC20, H1-2, PTX3, CHD3, VEZF1, SVIL
